Gene lists read by software from the paper's tables and supplementary files (Rummagene). Names were converted to human gene symbols, whatever the organism studied; row order is not kept.

Genes (37): AKR1C3, ANK1, ATM, CCN4, CHL1, EP300, EP400, EPHB4, FBXW7, FGFR1, FGFR4, FN1, FURIN, IDH1, INHBC, KAT6B, KCNG1, KLF6, LEMD3, LGALS3BP, LUM, MADD, MAPK9, MARK1, MKI67, MSH6, NF1, NOS3, PI15, PTK2B, RB1, SRGAP1, STK36, SYNE1, TCF12, TP53, TRPM3
Column: v1.xml-Table_1-Gene_symbol

Paper: PMC3129415
